Source: Rummagene, which extracts columns of genes from supplementary tables. Genes are given as human symbols even where the study used another organism, and not in the table's order.

Genes (10): B3GLCT, FKRP, FKTN, GNPTAB, LARGE1, PIGA, PIGL, PIGM, PIGN, PIGV
Column: v1.xml-Table_4-Gene

Paper: PMC3625645
